Source: Rummagene, which extracts columns of genes from supplementary tables. Genes are given as human symbols even where the study used another organism, and not in the table's order.

Genes (103): ACAD10 ACSM5 ACTB ACTG2 ADAMDEC1 AICDA AIF1 ALAS2 ALOX5AP ASMT BAX BCL2 C3 CASP1 CASP7 CAT CCNA2 CCNB1 CD101 CD14 CDH11 CDK1 CDKN1A CDKN1C CISH CLDN10 COL2A1 COL4A3 CPA3 CSF1 CTSD CXCL12 CXCL5 CXCL8 CXCR4 DEFB1 DES DMBT1 DNMT1 DNMT3B DTNA FASLG FOXL2 FUCA1 GFRA1 GPX1 GRB10 H2AC6 H2BC21 HP HSPA5 IDO1 IDO2 IFNG IGFBP1 IGFBP2 IL10 IL1A IL1B IL1R2 IL6 IRF3 LY96 MARCO MMP1 MMP13 MUC1 MYD88 NDEL1 NFKB1 OAS1 ORC1 PDIA3 PEG3 PLXNC1 PRG3 PSMB2 RSAD2 SCARA5 SCN1A SCRN3 SEC14L3 SLC30A6 SMPDL3B SOCS1 SOCS3 SOCS4 SOCS5 SOCS6 SOCS7 SPP1 SUZ12 TERT TFAP2C TIMP1 TLR2 TLR4 TLR6 TLR8 TNF TP53 TXN2 WDFY4
Column: pone.0332176.s006.xlsx-Table_s2-S2_Table_Primers_sequences_used_for_RT-qPCR_quantification_of_transcript_levels_microarray_validation_of_DEG_identified_by_microarray

Genes (723): A2M AARSD1 AATF ABHD1 ABI3BP ABLIM1 ABLIM3 ACKR5 ACMSD ACSM1 ACSS1 ACTA1 ACTA2 ACTBL2 ACTC1 ACTG2 ACTL7B ACTN1 ACTN2 ACTN4 ACY1 ADAMDEC1 ADAMTS13 ADAMTS5 ADAMTS6 ADAMTS8 ADCY8 ADD2 ADGB ADGRB3 ADH6 ADRB3 AGR2 AGTR1 AIFM3 AKAP6 ALDH4A1 ALOX12 ALPL ALS2 ALX3 AMN AMPH ANGPTL1 ANGPTL2 ANKRD24 ANKS4B ANXA9 APCDD1 APOBEC3H APOD APOLD1 AQP1 AQP4 ARHGAP1 ARHGDIG ARHGEF18 ARHGEF38 ARMCX6 ARSL ARVCF ASAH2 ASB16 ASB2 ASB9 ASPG ASZ1 ATP13A4 ATP13A5 ATP1A2 ATP2B2 ATP2B4 ATP2C2 ATP6V0A4 ATP6V1G2 ATP6V1G3 B3GALT2 B4GALNT1 B4GALNT4 BAIAP2L1 BCAS3 BCAT1 BLK BMP4 BMP7 BTBD16 BTC BTG2 BTK C1QL3 C1QTNF3 C1QTNF6 C1S C2 C2CD4B C3 C4BPA C5 C7 CA13 CA14 CA4 CA8 CABLES2 CACNA1G CACNA1S CACNA2D4 CACNB2 CALB1 CAMK2B CAMK4 CAP2 CASQ1 CAVIN3 CAVIN4 CCDC141 CCDC190 CCDC68 CCKBR CCL21 CCL3 CCL4 CCL8 CCN1 CCN3 CCNI2 CD200R1L CD24 CD59 CDA CDC123 CDC42EP3 CDCA7 CDH11 CDH13 CDH17 CDK1 CDKL4 CDKN2B CDON CERKL CETN2 CFAP74 CFH CFL2 CFTR CH25H CHI3L1 CHP2 CHRDL2 CHRM3 CHRM4 CHST1 CHST2 CHST4 CHST9 CIB1 CKAP2L CKB CKMT1A CLDN10 CLEC4E CLGN CLRN2 CLSTN3 CNN1 CNN2 CNR1 COCH COL11A1 COL12A1 COL22A1 COL2A1 COL4A3 COL4A4 COL5A3 COL7A1 COL9A3 CORO2A CORO6 CPA3 CPXM1 CRABP1 CRABP2 CREB3L4 CRIPTO CRIPTO3 CRYBG2 CRYGS CRYM CSMD1 CSRP1 CST6 CXCL10 CXCL12 CXCL3 CXCL9 CYP26A1 CYP2A13 CYP39A1 CYP51A1 CYTH3 DAPP1 DCN DES DGAT2 DIPK2A DIRAS3 DKK2 DMBT1 DMPK DMRT2 DNAI1 DNAJB5 DOK6 DPP10 DPYSL5 DSTN DTNA DUSP2 DUSP22 DZANK1 EBI3 ECRG4 EFHC1 EGFLAM EGR1 EHF ELAPOR1 ELOVL2 EMB EMILIN2 ENO4 EPB41L3 EPS8 ERG28 ERICH5 EXTL1 F5 FABP3 FABP4 FABP7 FAM167A FAM228A FAM3B FANCD2 FANK1 FAP FBXL22 FBXO17 FBXO32 FCER1A FCGBP FDXR FGF12 FGF18 FGFR1 FGFR2 FGL2 FHIP1A FIBIN FKBP1B FLNA FLNB FLNC FNDC1 FOLR2 FOS FOSB FOXA3 FOXO1 FREM1 FRZB FSIP2 FST FUT1 FXYD2 FZD7 GABRB1 GADD45G GAL GALNT16 GALNT17 GALR2 GASK1B GATA5 GCK GDA GDPD2 GFRA1 GGT1 GGT6 GIPC2 GJB4 GJB5 GLI1 GNG12 GNGT1 GOT1L1 GPBAR1 GPC5 GPLD1 GPRC5A GPT2 GPX2 GRB14 GRIA2 GRIK1 GSDMB GSTA2 GUCA1A H4C11 HCRTR1 HDGFL1 HEPACAM2 HIF1A HIGD1B HK2 HKDC1 HMGB3 HMX3 HOMER2 HSD11B1 HSD17B13 HSD17B4 HSD17B6 HSPB8 ICAM3 IDH1 IDI1 IER2 IFI16 IFI27 IFI44 IFI6 IFITM5 IGF2BP3 IGFBP1 IGFBP2 IGFBP3 IGFBP5 IGSF10 IHH IL12A IL17B IL4R INHBA INPP1 INSYN2A IRF6 ITGA7 ITGA8 ITGB7 ITIH4 JAKMIP2 JARID2 JPH1 JPH2 JPH3 JTB JUNB KCNAB2 KCNB2 KCNE4 KCNG1 KCNH2 KCNJ8 KCNK7 KCNMB1 KCNRG KCNV1 KCP KIAA0408 KIF2A KIF6 KLHL13 KLHL33 KLHL8 KLK1 KLK15 KLK4 KNDC1 KRT15 KRT17 KRT75 KRTAP10-6 KRTAP11-1 LAMB3 LAT LBH LDHA LGMN LIMS2 LMAN1L LMOD1 LPAR3 LPL LPP LRP1B LRRC4C LRRC71 LRRN1 LRRTM3 LTBP1 LTBP4 LY6G6C LY9 LYG2 LYVE1 MACC1 MAGEL2 MAMSTR MAN1C1 MANBA MAP3K15 MASP1 MB MCMBP MDGA2 MEDAG MEOX1 MEP1B MFAP5 MFSD2A MKX MMD2 MME MN1 MPZL2 MRAP2 MRO MSC MSMO1 MST1R MTMR7 MTUS2 MUC1 MUC13 MX1 MYADM MYH11 MYL3 MYL4 MYL9 MYLK MYO10 MYO15B MYO5B MYOCD MYOZ3 MYPN NABP1 NDE1 NDFIP2 NDP NHS NKD1 NMB NNAT NPPC NR2F1 NR4A1 NR4A2 NRP2 NTRK2 OCLN OR51E1 ORM1 OSBP2 OSBPL3 OSR1 OTOS OXTR P2RX2 P2RY14 P4HA3 PAH PAK5 PAMR1 PCDH9 PCOLCE2 PCP4L1 PCSK1N PCSK5 PCSK6 PDE4DIP PDE6H PDLIM3 PDLIM7 PDPN PECR PENK PFN1 PGC PI16 PI3 PIP PKIB PLAT PLBD1 PLEKHG4 PLIN5 PLN PLPPR5 PLSCR2 PLXDC1 POSTN PPIL6 PPM1M PPP1R14C PPP1R1C PPP1R3C PPP1R42 PPP2R2B PRDM1 PRKG1 PRLR PROM2 PRSS12 PRSS16 PRUNE2 PSMB9 PSPH PTGES PTGIR PTHLH PTPN13 PTPRD PTPRR PYGM QRFPR RAB19 RAB32 RAD9A RAMP2 RAPH1 RARRES1 RASGRP2 RASL11B RBKS RBM24 RBPMS RBPMS2 RDH10 RGMB RGS1 RGS17 RGS22 RHCG RHOBTB1 RHOBTB3 RIBC2 RIMKLA RIPOR2 RNF141 RORB RSAD2 RSPO1 RSPO3 RTN1 RTP3 RTP4 RXFP1 RYR3 S100A2 S1PR5 SCARA5 SCGN SCHIP1 SCIN SEMA3E SERPINA11 SERPINB6 SERPINC1 SERPINE2 SETD3 SFRP1 SGCA SGCG SGMS2 SH2D6 SH3GL2 SHANK1 SHISA2 SHISAL2A SIGLEC1 SLC11A2 SLC13A5 SLC15A1 SLC1A3 SLC24A2 SLC25A29 SLC25A35 SLC27A2 SLC30A2 SLC30A3 SLC35D2 SLC35F1 SLC38A11 SLC38A4 SLC39A2 SLC45A1 SLC4A1 SLC4A7 SLC5A6 SLC5A7 SLC67A1 SLC7A2 SLC9B1 SLF1 SLIT2 SLITRK5 SLMAP SMOC1 SMPD3 SMPDL3A SMPDL3B SMPX SMTN SNAP25 SNTN SORBS1 SOSTDC1 SPATA25 SPDEF SPINK7 SPON1 SPP1 SRCAP SRF SSX2IP STAG3 STEAP1 STRA6 SUSD2 SVIL SVOPL SYNDIG1 SYNPO2 TACC1 TACR3 TAGLN TBC1D1 TC2N TDRD6 TDRD9 TEKT1 TENM1 TENM4 TENT5B TENT5C TFAP2C TGFB1I1 TGM2 THBS1 THBS4 TIAM1 TINAGL1 TLE4 TLN1 TLX2 TM6SF1 TM6SF2 TMCC3 TMEM130 TMEM158 TMEM231 TMEM232 TMEM45A TMEM45B TMEM64 TMOD2 TMPRSS4 TNFRSF18 TNFRSF19 TNFSF10 TNMD TNS1 TOGARAM2 TOX TPM2 TPSB2 TRAPPC3L TRAPPC9 TRIM63 TRIM9 TRIP13 TSPAN2 TST TTC9 TTLL5 TTYH2 TUBB4A UGT2B10 ULBP3 UNC13B UNC45B VAPB VAT1L VIL1 VN1R1 WASF1 WDR19 WEE1 WFDC11 WHRN WNK2 WNT16 WNT2 WNT5B WNT7A WNT7B ZBBX ZBP1 ZFHX4 ZFP36 ZG16B ZMYND12 ZNF483 ZNF541 ZNF621 ZNF623 ZYX
Column: pone.0332176.s007.xlsx-Feuil1-Unnamed_1

Genes (87): ADORA3 APEX1 BMP2 CAV1 CBX5 CD244 CSF2 CTF1 CXCL12 DDB1 DRD2 DUSP5 EHMT1 ELAVL1 EPHA2 ETNPPL ETV3 ETV6 EZH2 F2 F3 F7 FGF2 FGFR3 FOXF2 FOXP1 GATA4 GH1 GNA13 GNAI3 HAND2 HEY1 HEY2 HOXC8 IFNA2 IFNAR1 IFNL1 IL1RN IPMK IRF3 IRF7 IRGM ISL1 KDM3A KDM4C MAP3K8 MAPK1 MAPK14 MAPK3 MED28 MEF2C MMP9 MRTFA MRTFB MTOR MYO6 MYOCD MYOD1 NANOG NCOA3 NOTCH2 NOTCH4 NRAS PIWIL4 POLDIP2 PRDM16 PRKAA2 PRKCD PSMC1 PTGER4 ROR1 SELPLG SENP3 SIX1 SMARCA2 SRF STAT1 STAT5A TBX5 TGFB1 TGFB3 TNIK VEGFA WNT16 WWTR1 YAP1 ZNF750
Column: pone.0332176.s011.xls-Sheet0-Upstream_Regulator

Paper: PMC12468982
